Gene lists read by software from the paper's tables and supplementary files (Rummagene). Names were converted to human gene symbols, whatever the organism studied; row order is not kept.

Genes (1123): ABCA5, ABCB10, ABCC6, ABCC9, ABHD12B, ACAA2, ACBD6, ACER2, ACOT11, ACSL1, ACSM3, ACTL7B, ACTR2, ACTRT3, ADAD1, ADAMTS13, ADARB1, ADGRA2, ADH1A, ADH1B, ADH7, ADI1, AEBP1, AGT, AIMP2, AIP, AKAP1, AKAP14, AKIRIN2, AKT1, ALAS1, ALAS2, ALDOB, ALKAL1, ALKAL2, ALKBH6, ALOX15B, AMDHD1, AMHR2, AMMECR1, AMOTL2, ANGEL1, ANGPTL6, ANKEF1, ANP32D, ANTKMT, AP1G2, AP1M2, AP4E1, AP4M1, AP5M1, APBA2, APEX1, APLP2, APMAP, APOBEC1, APOL3, ARFGAP2, ARHGAP24, ARHGEF1, ARID4A, ARK2C, ARL1, ARL5A, ARL6, ARPC1A, ARSJ, AS3MT, ASAH1, ASB13, ASB16, ASB18, ASB7, ASF1A, ASIC2, ASMTL, ASXL1, ASXL2, ATL1, ATM, ATP2A3, ATP5F1C, ATP6AP1, ATP6V1G2, ATP8B2, ATPSCKMT, AURKC, B2M, B3GAT2, B3GNT3, B3GNT7, B3GNT8, B4GALNT3, B4GALT1, B4GALT2, BAZ2B, BBOX1, BBS2, BCAT1, BCAT2, BCCIP, BCHE, BEND4, BFAR, BMP3, BMP4, BMP6, BMP8B, BORA, BORCS6, BPIFB3, BPNT1, BPTF, BSPRY, BTBD6, BTG1, BTG2, BTLA, C11orf71, C19orf25, C1QTNF6, C1QTNF8, C1orf162, C1orf74, C2CD3, C2CD4B, C2orf69, C5orf15, C7, C8orf34, C9orf72, CA14, CACNG7, CACUL1, CAP2, CAPN10, CAPN12, CAPNS1, CARD16, CARHSP1, CASP2, CASP7, CAV2, CBX2, CC2D2B, CCDC120, CCDC180, CCDC71, CCDC77, CCDC81, CCDC87, CCL13, CCNG1, CCNI, CCNY, CCNYL1, CCSAP, CD14, CD72, CDAN1, CDC14A, CDC42SE2, CDCA4, CDIN1, CDK5RAP1, CDKL5, CDKN2D, CDS1, CDX4, CEBPE, CELA2B, CENPK, CEP192, CES4A, CFAP61, CHCHD2, CHCHD7, CHI3L1, CHRM4, CHST15, CHURC1, CIAO2B, CITED4, CLDN11, CLEC12B, CLEC2D, CLEC9A, CLTA, CNBD2, CNKSR2, CNOT2, CNRIP1, COA7, COL10A1, COL11A1, COL11A2, COL5A3, COL6A2, COL8A2, COMMD7, COPG2, COPS2, COQ4, COQ6, COX6B2, CPA4, CPAMD8, CPNE8, CPS1, CPSF2, CPSF3, CREB3, CRH, CRISPLD1, CRYGC, CSF2, CSK, CSMD1, CSN2, CSRNP1, CST4, CST9L, CTAGE15, CTNND2, CTRB1, CTSF, CTSL, CTSO, CX3CL1, CXCR5, CYB5R1, CYB5R2, CYFIP2, CYP11A1, CYP1A1, CYP7B1, CZIB, DACT1, DACT2, DACT3, DALRD3, DBNL, DBP, DBT, DCAF16, DCAF7, DCLRE1A, DCN, DCST2, DCTN5, DCXR, DDIT4, DDRGK1, DDX20, DDX5, DEFB1, DEFB127, DELE1, DGAT2L6, DGKZ, DHTKD1, DIP2A, DKK2, DLG5, DLGAP5, DLL3, DMRTA1, DMXL1, DNAH5, DNAH9, DNAI1, DNAJC16, DNMBP, DOCK10, DPYD, DPYSL2, DRC4, DRD4, DSC2, DSTN, DTX1, DUSP11, DUSP16, DUSP18, DUSP5, EBF2, ECEL1, EDA, EDDM3A, EDDM3B, EEF1AKMT3, EFCAB14, EFHC1, EFR3A, EFS, EGR4, EID3, EIF3C, ELMOD1, EML3, ENDOG, ENDOU, ENTPD5, EPB41L4B, EPB42, EPHA1, EPHB1, EPHB6, EPM2A, EPYC, ERGIC3, ESPL1, ESRP1, ESRRG, ETNPPL, ETV1, ETV5, EXOC3L1, EXOSC2, EXOSC5, F2R, FADS6, FAH, FAM149A, FAM151B, FAM167B, FAM193A, FAM221B, FAS, FASTKD1, FBLIM1, FBLN1, FBLN7, FBXL16, FBXL3, FBXL7, FBXO30, FBXO44, FBXO47, FCN3, FEM1A, FEM1C, FGD6, FGF20, FGF7, FIBIN, FLCN, FLOT2, FN3K, FN3KRP, FOXA2, FOXD1, FOXF2, FOXJ1, FOXL1, FOXN4, FREM1, FRMD1, FRMD6, FRMPD4, FSD2, FSTL4, FZD10, G6PC3, GABARAPL2, GABBR2, GALC, GALE, GARIN1B, GARRE1, GASK1B, GATA1, GATA3, GATA4, GCNT4, GDF10, GDF2, GDF6, GDPD3, GEMIN5, GIN1, GLDN, GLI1, GLIPR1L2, GLIS1, GLT6D1, GLUD1, GLYCTK, GLYR1, GMPPA, GPANK1, GPD2, GPI, GPR141, GPR153, GPR173, GPR180, GPR37, GPR82, GPSM3, GPX2, GRAP2, GRB10, GRHPR, GRN, GRPEL1, GRPEL2, GSDMC, GSN, GSTK1, GTF2IRD2, GTF2IRD2B, GTF3A, GTF3C4, GUCA2B, GUCY1A1, H2AZ2, H4C12, H4C14, H4C16, HARS1, HDAC10, HDC, HEBP1, HELLS, HEPACAM, HERC3, HERC6, HIBADH, HIC2, HIPK3, HLCS, HMBS, HNMT, HNRNPL, HOPX, HOXD12, HPDL, HPF1, HS3ST2, HS3ST3B1, HSCB, HSD17B6, HSD3B7, HSDL1, HSPB8, HTN3, HTR4, HTRA3, HTT, HUS1, HYCC2, IARS1, IARS2, ID1, IDI2, IFT25, IGDCC4, IGF2, IL12B, IL16, IL17F, IL1RAPL2, IL23R, IL27, IL3, IL9R, INHA, INHBB, INHBE, INKA1, INO80D, INPP4B, INPP5E, INS, INSM2, INTS11, IRF1, IRF8, ITIH1, IYD, JADE1, JAG1, JKAMP, JUN, JUND, KATNA1, KATNBL1, KBTBD8, KCNC3, KCNS2, KCTD15, KCTD9, KIFAP3, KIR2DL1, KIR3DL1, KLC1, KLC2, KLHDC10, KLHL18, KLHL25, KLHL27, KLK4, KLK6, KLRF1, KNTC1, KRCC1, KRT33B, KRTAP10-1, KRTAP10-5, KRTAP10-9, KRTAP12-2, KRTAP13-2, KRTAP13-4, KRTAP17-1, KRTAP4-4, KRTAP4-7, KRTAP9-2, KYAT1, LAMA2, LAMB1, LAMTOR3, LANCL3, LARGE1, LARS2, LASP1, LBP, LCMT2, LCT, LEP, LFNG, LGALS13, LGALS3BP, LGALS4, LGALS7, LGALS9, LGI4, LGR5, LHFPL1, LIN7B, LIPH, LMAN1L, LMO3, LMO4, LOXL1, LPCAT4, LRIG1, LRIT1, LRRC17, LRRC18, LRRC20, LRRC41, LRRC7, LRRN4, LRRN4CL, LSM3, LSS, LTB, LUZP4, LY6G5B, LY86, LYPLA2, LYRM1, LYZ, MACROD1, MAF, MANEAL, MANF, MAOB, MAP2K1, MAP3K19, MAP3K3, MAP4K2, MAP4K5, MAP6D1, MAPKAPK2, MAT1A, MAT2B, MC3R, MCM3, MCPH1, MECR, METTL2B, METTL4, MEX3B, MFNG, MGST3, MIB1, MIB2, MID1IP1, MIGA1, MIS18A, MKNK2, MLC1, MLLT1, MMP10, MMP14, MMP25, MON1A, MOS, MPC1, MPP3, MROH9, MRPL44, MS4A10, MSTN, MSX1, MTCL1, MTF2, MTG2, MTMR14, MTMR2, MTNR1A, MTSS2, MUC4, MX2, MYADM, MYB, MYCL, MYG1, MYL1, MYL3, MYLIP, MYO1A, MYO3A, NAA60, NACA2, NAT16, NAXE, NBAS, NCAPG2, NCAPH2, NCBP1, NCK2, NCKAP1, NDST4, NDUFS4, NEB, NECAB2, NECTIN2, NEDD9, NEIL3, NELFA, NELFCD, NEURL4, NFATC2IP, NICN1, NIPA2, NIPSNAP1, NIPSNAP3B, NKRF, NKX3-2, NLRC4, NLRP1, NLRP6, NMB, NMBR, NME4, NMT1, NMUR2, NOD1, NOD2, NOG, NOL11, NOS1AP, NOVA1, NOVA2, NOX5, NPEPPS, NPSR1, NR0B1, NR2E3, NR4A3, NR5A2, NRDC, NSA2, NSD2, NSFL1C, NT5DC2, NTHL1, NTNG1, NTRK2, NUBP1, NUDT1, NUDT13, NUDT2, NUDT4, NUP210L, NUP85, NUTF2, NXNL2, NXPE3, NXPH2, OAS2, ODC1, OGDHL, OPN3, OPN5, OR10A3, OR10H2, OR10H3, OR10H5, OR10W1, OR11L1, OR13F1, OR1K1, OR2A2, OR2T1, OR2T10, OR2T8, OR3A2, OR4C6, OR4D5, OR4X1, OR51B5, OR51G2, OR51I1, OR56B4, OR5A2, OR5D13, OR5M10, OR5M11, OR6V1, ORC3, ORC4, OSBP2, OTOP2, OTUD6B, OTULIN, OTULINL, OXCT2, OXSM, P4HA2, PACS1, PACS2, PACSIN1, PACSIN3, PATZ1, PAX3, PAX4, PBLD, PCBD1, PCDHAC2, PCDHB14, PCGF3, PDCD10, PDHA2, PDLIM4, PDRG1, PDZRN3, PDZRN4, PERP, PEX2, PGAM5, PGM1, PGM5, PHETA1, PHF19, PHLDA3, PIAS4, PIGO, PIK3C2G, PIK3CD, PIK3R5, PIN1, PIWIL4, PLCXD2, PLD2, PLEKHB1, PLEKHS1, PLOD3, PLPPR1, PMCH, PMS2, POLN, POLR3E, PON2, POR, POU2AF1, POU2AF2, PPIC, PPP1R15B, PPP1R35, PPP3R2, PRAMEF4, PRAMEF7, PRAMEF8, PRDX5, PRELID3A, PRKAR1A, PRKAR2B, PRKCE, PRKCG, PRKCQ, PRMT9, PROK2, PRRX2, PRSS35, PSEN2, PSG5, PSMA2, PTPA, PTPN23, PTPN9, PTPRO, PTPRR, PTX3, PUS7, PVRIG, QPRT, RAB29, RAB3IL1, RAB4A, RACK1, RANBP10, RANBP2, RANBP6, RBM23, RBM46, RBM48, RBPJL, RCN2, RDH14, RDH5, REN, RFC2, RFTN2, RFX1, RGS7, RHCE, RHD, RHOBTB1, RILP, RILPL1, RIMBP2, RIMOC1, RIOX1, RLF, RLN3, RNASE4, RNASE6, RNASEH2C, RNF135, RNF186, RNF7, RPA3, RPL27A, RPS15, RPS15A, RSRC1, RSRP1, RTCB, RTN4RL1, RWDD2B, RXFP3, S1PR2, S1PR3, SAA2, SAMD9L, SAMTOR, SAR1A, SARS2, SAXO2, SCAND1, SCD5, SDHA, SEC23B, SEMA3D, SEMA3G, SENP3, SETD6, SETMAR, SFI1, SFRP2, SFTA2, SFTPD, SH3YL1, SHB, SHH, SHPRH, SI, SIAH1, SIDT1, SIK2, SIK3, SIM2, SIRT4, SKIC2, SLAIN1, SLC12A7, SLC12A8, SLC12A9, SLC13A1, SLC14A2, SLC16A9, SLC25A12, SLC25A2, SLC25A35, SLC26A11, SLC26A3, SLC28A1, SLC2A10, SLC30A5, SLC35D4, SLC36A3, SLC38A7, SLC39A5, SLC43A3, SLC46A2, SLC48A1, SLC49A3, SLC52A1, SLC52A3, SLC6A6, SLC6A8, SLC7A5, SLITRK6, SMAD1, SMAD5, SMAD9, SMG9, SMPD1, SMUG1, SMYD2, SNRNP27, SNU13, SNX1, SNX27, SNX4, SNX6, SOAT1, SOCS4, SOD2, SOFU1, SOHLH1, SOX11, SOX14, SOX18, SOX21, SP1, SPAG17, SPATA2, SPATA31E1, SPATA6, SPATS2L, SPDEF, SPICE1, SPMIP4, SPRYD4, SPTAN1, SQLE, SRD5A2, SRI, SSBP3, ST8SIA6, STEAP2, STK17A, STK38L, STRIP2, STRN, STRN3, SUN1, SUOX, SUPT3H, SUSD3, SVOPL, SYCP3, SYK, SYNE2, SYNE3, SYTL3, TAAR5, TAF5, TAFA5, TARS3, TAS2R40, TBC1D21, TBCE, TBCK, TBXAS1, TCF7L2, TCIM, TCP11L1, TDP1, TDRD9, TEAD1, TEAD4, TEKT2, TEKT3, TEKT5, TENT5A, TEX55, TFF3, TGFB1I1, TGM7, THAP5, THRB, THRSP, THSD4, TIGD5, TIMM22, TLCD5, TLE1, TM2D1, TMED3, TMED7, TMED8, TMEM116, TMEM121B, TMEM130, TMEM176A, TMEM178A, TMEM183A, TMEM186, TMEM245, TMEM39A, TMEM53, TMEM64, TMEM68, TMEM94, TMEM9B, TMLHE, TNFRSF6B, TNFSF9, TOGARAM2, TOMM22, TOMM40, TOR1AIP1, TOR4A, TOX4, TRAF3IP2, TRAK1, TRAP1, TRAPPC14, TRAPPC8, TRAPPC9, TRIM41, TRIM5, TROAP, TSLP, TSSK3, TSSK4, TTC4, TTC9C, TTLL10, TTLL4, TTLL7, TUBGCP2, TUBGCP5, TYK2, UACA, UBB, UBQLN1, UBQLN2, UBR3, UBR5, UCHL1, UCN2, UCP1, ULK2, UNC5C, USP17L2, USP50, USP8, VEZF1, VMA22, VN1R1, VPS33A, VPS33B, VPS35L, VRTN, VSIG2, VTI1A, WDCP, WDR1, WDR12, WDR41, WDR59, WDR81, WDR86, WDR91, WEE1, WNT4, XRCC1, YAP1, ZBTB12, ZBTB26, ZDHHC21, ZFAND2A, ZFP69B, ZKSCAN8, ZNF14, ZNF16, ZNF184, ZNF24, ZNF254, ZNF277, ZNF35, ZNF37A, ZNF419, ZNF428, ZNF493, ZNF501, ZNF566, ZNF569, ZNF572, ZNF573, ZNF589, ZNF605, ZNF641, ZNF669, ZNF695, ZNF706, ZNF766, ZNF773, ZNF778, ZNF780B, ZNF93, ZNFX1, ZNG1A, ZNHIT2, ZSCAN25, ZXDA
Column: mmc2.xlsx-Table_S1B-Unnamed_1
Caption: (PSI) score according to the proportion of sequencing reads in each bin (Figure S1A; **Table S1**)  Table S1. C-terminal 23mer GPS library screen data, related to Figures 2, S1, and S2AThe corrected Illumina read counts observed in each of the six bins and in the untreated (Un) MLN7243 (MLN) or bortezomib (Bort) conditions are shown.(A–C) (A) contains data for the whole C23mer library, (B) contains a filtered list of ubiquitin-independent substrates, and (C) contains a filtered list of ubiquitin-dependent substrates

Genes (1372): AANAT, ABCG2, ABCG5, ABHD10, ABHD11, ACAN, ACAT2, ACBD3, ACER3, ACO1, ACRV1, ACSM2B, ACTL7A, ADAM23, ADAMTS16, ADAMTS4, ADAMTSL5, ADCK1, ADCYAP1, ADGRF4, AFF1, AFF2, AFG2A, AFMID, AGBL2, AGMAT, AGMO, AGO3, AGPAT5, AKR1C3, AKR1C4, ALG10, ALG14, ALKBH1, ALOX5AP, ALX1, AMZ2, ANAPC1, ANKFN1, ANOS1, ANXA13, ANXA6, AP2M1, AP5S1, APCDD1, APCDD1L, APH1B, APOBEC3D, APOL4, ARGLU1, ARHGAP39, ARHGEF10L, ARHGEF37, ARL4D, ARMC1, ARMCX3, ARSI, ARSK, ART1, ART3, ARX, ASB10, ASB11, ASB14, ASB17, ASB5, ASIC4, ASPM, ASTN2, ASZ1, ATG12, ATG3, ATP13A1, ATP5MC1, ATP6V0A4, ATP6V0C, ATP6V0D1, ATP6V0D2, ATRAID, ATXN2L, AXIN2, AZU1, B3GALNT2, B3GALT4, B3GNT4, B3GNT5, B4GALT3, BAG5, BCKDHB, BCL2, BCL2A1, BCL2L11, BCL2L2, BCLAF3, BCS1L, BDKRB2, BEX1, BEX3, BIRC7, BLVRA, BNIP1, BNIP3L, BPIFA1, BPY2, BPY2B, BPY2C, BRICD5, BST2, BTG4, C10orf62, C14orf180, C19orf12, C1QL3, C1QTNF2, C1QTNF3, C1S, C1orf54, C6orf118, C8orf82, CA6, CACNA2D3, CALR3, CAPN1, CAPN11, CASD1, CASP3, CASP4, CASP8AP2, CATSPERB, CATSPERE, CAV3, CBLN4, CCDC122, CCDC34, CCDC51, CCDC54, CCDC89, CCT5, CD109, CD180, CD1D, CD1E, CD200R1L, CD209, CD300E, CD34, CD36, CD47, CD52, CDC42EP3, CDC45, CDC73, CDCP1, CDH13, CDK15, CDRT15, CELA3A, CELA3B, CENPL, CENPM, CEP57L1, CERT1, CETP, CFAP298, CFAP300, CHCHD10, CHCHD3, CHCHD6, CHIC2, CHID1, CHRM2, CHRNA1, CHRNA2, CHRNA6, CHST10, CHST8, CIMAP2, CLCA1, CLDND2, CLEC12A, CLEC2A, CLEC4E, CLEC6A, CLK1, CLN3, CLN5, CLPX, CLUL1, CMAS, CMKLR1, CMTM1, CMTM7, CNDP1, CNDP2, CNIH2, CNIH3, CNIH4, CNOT1, CNPPD1, CNST, CNTFR, CNTN4, COL15A1, COL24A1, COL25A1, COQ5, COX11, COX7B, CPA1, CPA3, CPB1, CPEB4, CPED1, CPN1, CPO, CPQ, CPXM1, CPZ, CREG2, CRISP3, CRLS1, CRYBA1, CRYBA4, CST11, CSTL1, CT55, CTAG1A, CTAG1B, CTAG2, CTDSPL, CTNS, CTRC, CTSG, CTSS, CUEDC2, CYB561D1, CYB561D2, CYB5B, CYGB, CYP27A1, CYP2A7, CYP2S1, CYP2U1, CYP3A4, CYP4F11, CYP4V2, CYP4Z1, CYP8B1, CYTL1, DAD1, DAPK3, DARS2, DAZ1, DAZ3, DCAKD, DCP1B, DEFB119, DEPDC1B, DGKD, DHODH, DHRS1, DHRS3, DHX8, DLAT, DLC1, DMPK, DMRT2, DNAAF2, DNAAF6, DNAH12, DNAH17, DNAI4, DNAJC18, DNAJC24, DNAL4, DNASE1L1, DOLK, DPAGT1, DPEP1, DPF1, DPF3, DPM1, DPP4, DPP7, DPY19L3, DRD2, DSCC1, DSEL, DUSP22, DUSP26, DUX1, DUX5, DYNLL1, DYNLL2, DYNLT2, DYNLT2B, DYNLT5, DYSF, EDARADD, EDC4, EDN2, EEF1E1, EFCAB6, EFEMP2, EFHC2, EFNA2, EFNA5, EGR3, EID2, EIF2B2, ELL3, ELMOD3, ELOA, EMC1, EMC4, EMC6, EMILIN2, EMP3, ENC1, ENG, ENPEP, ENPP6, ENY2, EOLA1, EOMES, EPHX3, EPHX4, EPSTI1, EPX, ERAP2, ERN2, ERVV-1, ESRRB, ESX1, ETNK2, ETV3, EXOC5, EXT1, EYA2, F2, F5, F8, FA2H, FAAH2, FADS2, FAIM2, FAM107A, FAM110B, FAM135A, FAM151A, FAM177B, FAM178B, FAM180A, FAM50B, FANCD2OS, FAP, FAR2, FARSB, FASN, FASTKD3, FBLN5, FBXL14, FBXO27, FBXO39, FBXW12, FBXW9, FCF1, FCHO1, FDPS, FES, FGF5, FGF8, FGFBP1, FGFBP2, FGFBP3, FGGY, FGL1, FIS1, FJX1, FLNC, FMO2, FN1, FOLR1, FOXA1, FOXE1, FOXE3, FSCB, FSD1L, FUT3, FUT5, FUZ, FXYD5, FYB2, FYN, G0S2, GABARAPL1, GABRA1, GABRA6, GABRB1, GABRB2, GABRB3, GABRG1, GABRG2, GABRG3, GABRQ, GABRR1, GABRR2, GAD1, GAL3ST1, GALNT12, GAPVD1, GAS1, GBA1, GBA3, GCLM, GDAP1, GDAP1L1, GFI1, GFI1B, GFRA3, GFRA4, GHRH, GHSR, GIMAP4, GJA5, GJB2, GLRA2, GLRA3, GLTP, GML, GNAQ, GNRHR, GOLGA2, GON4L, GOSR1, GP2, GPAA1, GPC3, GPC5, GPC6, GPHB5, GPIHBP1, GPR84, GPR85, GPT, GRINA, GSG1L, GSTCD, GSTO2, GSTT1, GSTT2, GTPBP8, GULP1, GZMB, GZMH, H4C7, HAX1, HBG2, HBZ, HDAC8, HEATR4, HECTD3, HHIPL2, HIGD1A, HIGD2A, HINT3, HIRA, HLA-DMA, HLA-DQB1, HMGCS2, HMX1, HOXA2, HPSE2, HRC, HRG, HRH4, HS3ST5, HSD11B1, HSPBAP1, HYAL2, IAPP, ICAM2, IDH2, IDO1, IFITM1, IFNA14, IFNA16, IFNA21, IFNA5, IFNA7, IFT122, IFT172, IFT56, IFT81, IGFL2, IGSF21, IKZF2, IL10, IL13, IL2, IL2RA, IL4, IL5RA, IL9, INF2, INPP5B, INTS10, INTS6L, INTS8, INTS9, IPO13, IQGAP1, IQGAP3, IRAK1BP1, IRX6, ISLR, ITGB3BP, ITK, ITPA, ITPKA, ITSN2, KAT5, KCNMB2, KCNMB4, KCNRG, KCP, KDELR2, KIAA1958, KICS2, KIF13A, KIF16B, KIF4A, KIRREL1, KLF1, KLF4, KLHDC2, KLHL32, KLHL7, KLK11, KLK14, KLK7, KLK8, KLRC3, KLRC4, KNL1, KRABD4, KRT81, KRTAP1-3, KRTAP19-3, KRTAP20-1, KRTAP20-2, KRTAP21-1, KRTAP6-1, KRTAP6-2, KRTAP6-3, KRTAP8-1, KTI12, L1TD1, LACTB, LAGE3, LAMA5, LAMP1, LAMP2, LARGE2, LARP1B, LARP6, LCK, LCN6, LCN9, LCNL1, LCP1, LENG9, LEPROT, LEPROTL1, LGI3, LIG4, LILRA6, LIM2, LIN54, LMAN1, LMAN2, LMAN2L, LMLN, LNX1, LONRF3, LPGAT1, LRAT, LRFN3, LRRC28, LRRC37B, LRRC49, LRRC71, LRRK1, LRWD1, LSM14B, LSMEM1, LTA, LTBP3, LUZP2, LY6G6D, LY96, LYG1, LYPD3, LYPD5, LYPD6, LYPD6B, LYZL1, LYZL2, LYZL6, MACC1, MACROH2A2, MAD2L1BP, MAGEA2, MAGEA2B, MAGEA6, MAGEF1, MAGIX, MAGOH, MAGT1, MAL, MALL, MAN1A1, MAN1C1, MAN2A1, MAP2K2, MAPK8IP1, MAPKBP1, MATN2, MC2R, MC5R, MCCD1, MCRIP1, MCRS1, MEPCE, MEST, METTL22, METTL8, MFAP4, MFF, MFSD8, MGAT2, MGST1, MIA2, MICB, MINAR1, MINDY4, MLEC, MLST8, MMD, MMP12, MMP13, MMP27, MMP28, MOCS2, MORN5, MOSPD1, MOXD1, MPHOSPH9, MPIG6B, MPV17, MRO, MROH8, MRPL20, MRPL38, MRPL51, MRPL9, MRPS30, MS4A5, MS4A6A, MS4A6E, MTCH2, MTCL3, MTERF1, MTERF2, MTFR1L, MTREX, MTSS1, MUS81, MYD88, MYEOV, MYH2, MYH7, MYL7, MYO19, MYOF, MYOM3, MYRFL, MZB1, N4BP2L2, NAGLU, NAIP, NALCN, NATD1, NBEA, NBPF14, NBPF15, NBPF3, NCAPD2, NCOA4, NDUFA5, NDUFAF4, NDUFAF6, NDUFB9, NDUFS2, NDUFS7, NEBL, NEGR1, NEK3, NEUROG2, NHLH1, NIPA1, NKX3-1, NKX6-3, NMU, NOP10, NOX3, NPBWR2, NPHP4, NPPA, NPPB, NPR1, NPTXR, NPY5R, NR0B2, NR2F2, NR2F6, NR6A1, NRG1, NRN1L, NSUN4, NT5E, NTF4, NTM, NTN3, NUBP2, NUDT21, NUDT6, NUDT8, NUMBL, NUP155, NUS1, NVL, NXPE1, NXPH4, OCA2, OLFM2, OLFML3, OMG, OPALIN, OPCML, OPRPN, OR10A4, OR10AG1, OR10P1, OR11G2, OR13A1, OR14A16, OR1A2, OR1D2, OR1J1, OR1J2, OR2A12, OR2A4, OR2A7, OR2AE1, OR2AG1, OR2AG2, OR2AT4, OR2B11, OR2B2, OR2B6, OR2C1, OR2D3, OR2F1, OR2G2, OR2M2, OR2M4, OR2Y1, OR2Z1, OR4C3, OR4F15, OR4F16, OR4F21, OR4F29, OR4F3, OR4F6, OR4K13, OR51A2, OR51A4, OR51A7, OR51B2, OR51B6, OR51F1, OR51I2, OR51L1, OR51Q1, OR51T1, OR51V1, OR52E2, OR52E6, OR52E8, OR52I1, OR52J3, OR56A1, OR5AP2, OR5B21, OR5H14, OR5K2, OR5T3, OR6A2, OR6C6, OR6C65, OR6C75, OR6S1, OR7G1, OR7G2, OR8D4, OR8J1, OR9G1, OR9Q2, ORC6, ORMDL2, OSBPL5, OSCP1, OSGIN2, OTC, OTOA, OTOF, OVCH2, PABPC5, PACC1, PAPSS1, PARP1, PARP11, PARP14, PARP2, PARP3, PARP4, PARVA, PAX2, PCDHAC1, PCDHB5, PCDHGA12, PCDHGA8, PDE6D, PDGFC, PDP1, PDSS2, PELI3, PEX11A, PEX16, PEX26, PEX3, PEX5, PGAP1, PGAP6, PGLS, PHC2, PHF1, PHF12, PHKA1, PHLDB2, PHOSPHO2, PHYHD1, PI15, PI16, PIGB, PIGG, PIGK, PIGL, PIGM, PIGV, PIGW, PIH1D2, PIK3C2B, PIK3CG, PINK1, PKHD1L1, PKNOX2, PKP3, PLA2G6, PLAAT1, PLCD3, PLCXD1, PLCZ1, PLD3, PLEKHH1, PLK4, PLP1, PLPP5, PLSCR4, PMAIP1, PMPCB, PNPLA4, POGLUT1, POLD2, POLG, POLR1B, POLR2H, POLR2K, POLR2L, POLR3B, POLR3D, POMK, POSTN, POU4F2, POU4F3, PPM1K, PPP1R14C, PPP1R14D, PPP1R3C, PPP1R3F, PPP1R8, PPTC7, PRCP, PREP, PREPL, PRKN, PRMT1, PRMT8, PRND, PRNP, PRODH, PROZ, PRPF39, PRPF6, PRR19, PRR23E, PRRC1, PRRT1, PRSS21, PRSS36, PRSS37, PRSS38, PRSS48, PRSS55, PRSS57, PRSS58, PRSS8, PSG1, PSMD14, PSME4, PTGES, PTP4A1, PTP4A2, PTP4A3, PTPN13, PTPN2, PTPRB, PTPRH, PTPRM, PTPRT, PXMP2, PXT1, QNG1, QPCT, QSOX2, RAB11FIP1, RAB3GAP2, RAB5IF, RAET1E, RAET1L, RAMP1, RAMP2, RAPGEF3, RAPGEF4, RARRES1, RASA3, RASEF, RBBP9, RBFOX1, RBFOX2, RBM14, RBM15, RBM38, RBP5, RBX1, RC3H2, RCC1, RET, REXO1, REXO2, RFX3, RGL1, RGS8, RHBDL2, RHBDL3, RHEX, RHOT1, RLN1, RNASE11, RNASEK, RNF123, RNF130, RNF167, RNF17, RNF170, RNF180, RNF183, RNF217, RNF31, RNF44, ROMO1, RPAP3, RPL10A, RPL15, RPS6KL1, RPTOR, RRAS, RRP8, RTN4R, RTN4RL2, RTP2, S100A5, S100A6, S100A8, S100P, SACM1L, SAMD12, SAMD8, SAMD9, SCAI, SCEL, SCGB1A1, SCGB1D2, SCGB2A1, SCGB2A2, SCN1B, SCP2D1, SCUBE2, SDF2, SDHC, SDR42E1, SEC11A, SEC31B, SEC61A1, SERF1A, SERF1B, SERHL2, SERINC1, SERINC3, SERP1, SERPINA6, SERPINB1, SERPINB11, SERPINB12, SERPINB2, SERPINB9, SERPIND1, SERPINE1, SERTAD3, SESN1, SGMS1, SGPP1, SGPP2, SGSM2, SH2D3C, SH3TC1, SHCBP1, SHOC1, SHOC2, SIL1, SIN3B, SKAP2, SLC10A5, SLC15A4, SLC17A1, SLC17A3, SLC17A5, SLC20A1, SLC22A3, SLC24A1, SLC25A11, SLC25A16, SLC25A17, SLC25A21, SLC25A30, SLC25A34, SLC25A40, SLC25A47, SLC25A6, SLC27A5, SLC29A2, SLC29A3, SLC33A1, SLC35E1, SLC35E4, SLC38A2, SLC38A5, SLC38A9, SLC39A2, SLC39A4, SLC39A9, SLC41A1, SLC4A11, SLC5A1, SLC5A10, SLC5A11, SLC5A2, SLC5A4, SLC5A9, SLC67A1, SLC67A2, SLC7A13, SLC8B1, SLC9C1, SLF1, SLMAP, SMAD2, SMAD6, SMCO4, SMIM10L2A, SMIM43, SMOC2, SMYD3, SNF8, SNORC, SNRPG, SNTB1, SNTB2, SNURF, SNX3, SOAT2, SORBS2, SOX7, SPACA9, SPAG11B, SPAM1, SPDL1, SPECC1L, SPIB, SPIC, SPMIP10, SPMIP5, SPTA1, SPTLC3, SPTSSA, SQOR, SRARP, SRD5A3, SRSF10, SSR4, ST3GAL2, ST6GALNAC3, ST6GALNAC6, STAMBP, STEAP4, STON1, STON2, STPG4, STRIP1, STUM, STYK1, SUCNR1, SUDS3, SUSD1, SYNPO2, SYNRG, SYT12, SYTL2, TAC1, TAF1A, TAF5L, TAGAP, TAMM41, TARP, TAS2R13, TAS2R20, TAS2R38, TAS2R4, TAS2R41, TAS2R42, TAS2R43, TAS2R46, TAS2R5, TAS2R50, TBC1D19, TBC1D20, TBC1D3C, TC2N, TCAP, TCEA1, TCEAL8, TCEAL9, TCL1A, TCTN2, TCTN3, TECTA, TEX101, TGS1, THY1, TIPE2, TKFC, TKTL1, TLCD3A, TLL1, TM4SF18, TM4SF19, TM4SF20, TM9SF1, TMC1, TMC7, TMCC1, TMCC3, TMED4, TMED6, TMED9, TMEFF2, TMEM11, TMEM126A, TMEM128, TMEM129, TMEM134, TMEM144, TMEM14A, TMEM151A, TMEM165, TMEM167A, TMEM170A, TMEM203, TMEM204, TMEM215, TMEM216, TMEM220, TMEM244, TMEM254, TMEM256, TMEM47, TMEM50B, TMEM65, TMEM71, TMEM79, TMPRSS12, TMPRSS15, TNFAIP2, TNFSF14, TNMD, TNS1, TNS2, TNS3, TNXB, TP53BP2, TP53I11, TPD52L3, TPP1, TPRG1, TPRKB, TPSAB1, TPSB2, TRAF5, TRDMT1, TREML4, TREX1, TRIM26, TRIM32, TRIM34, TRIM49, TRIM55, TRIM69, TRIM7, TRPA1, TRPC3, TRPV6, TSBP1, TSLIG3A, TSNARE1, TSPAN1, TSPAN17, TSPAN18, TSPAN2, TSPAN31, TSPAN7, TSPAN8, TSPAN9, TTLL2, TUT1, TWSG1, U2AF2, UBE2E3, UBE3A, UBFD1, UBL3, UCMA, UCP3, UGT2B11, UGT2B15, UGT2B28, UGT2B4, UGT3A1, UHMK1, ULBP1, ULBP2, ULBP3, UNC119, UNC13D, UNC50, URGCP, USH1C, USP14, USP2, USP39, UXS1, VCPKMT, VPS29, VPS39, VPS50, VPS53, VWA3B, VWC2, WAC, WARS2, WDR33, WDR36, WDR7, WFDC11, WFDC9, WFIKKN1, WNT10A, WNT10B, WNT5A, WNT6, WNT8B, WT1, WWTR1, XKR3, XRCC2, XYLT1, XYLT2, YARS1, YIPF4, YIPF5, ZBED8, ZBTB39, ZBTB49, ZC3H7A, ZDHHC13, ZFC3H1, ZFP41, ZG16, ZKSCAN1, ZMYM1, ZNF100, ZNF101, ZNF155, ZNF165, ZNF189, ZNF222, ZNF225, ZNF230, ZNF302, ZNF317, ZNF350, ZNF367, ZNF395, ZNF396, ZNF415, ZNF445, ZNF470, ZNF529, ZNF557, ZNF558, ZNF563, ZNF577, ZNF596, ZNF607, ZNF670, ZNF791, ZNF85, ZP3, ZP4, ZSCAN2, ZZEF1
Column: mmc2.xlsx-Table_S1C-Unnamed_1

Genes (57): ABCC5, ABCC6, AIDA, ARMH1, BTG2, CA12, CDCA4, CHCHD5, CRH, CXCL14, CYP2R1, CYP2U1, DDRGK1, DEFA6, DEFB136, DUSP2, EFNB3, ELK4, EVA1B, FLCN, FOS, GRID1, HSD3B7, HSDL1, IL27, KLRC4, KRT4, LDB3, LILRA4, LRRN4CL, MAOB, NKD2, NNAT, NOP9, OR2C3, OR6V1, ORAI3, P4HA1, PDLIM5, PLPP7, POU2F2, PSG5, PSKH1, REC8, ROMO1, SHOX, SLC38A2, SOX30, SPTSSA, TMED3, TMED4, TMEM187, TMEM267, TMEM91, TRIM72, UBQLNL, VCAN
Column: mmc6.xlsx-Table_S5B-Gene_ID
Caption: of UbInPD substrates compared with the library (p = 0.68, t test) (Figure S5E; **Table S5**)  Table S5. Disorder tendency analysis of full-length ORFs, related to Figures 6 and S5EDisorder tendency was calculated using IUPred2A for each ORF.(A and B) (A) contains the fraction of residues with disorder tendency of >0.5 for the ORFeome library. (B) contains the fraction of residues with disorder tendency of >0.5 for UbInPD substrates

Genes (59): ABCC5, ABCC6, AIDA, ALAS2, BTG2, CA12, CDCA4, CHCHD5, CRH, CXCL14, CYP2R1, CYP2U1, DDRGK1, DEFA6, DEFB136, DUSP2, EFNB3, ELK4, FLCN, FOS, GALNT1, GRID1, HSD3B7, HSDL1, ID1, IL27, JTB, KLK6, KLRC4, LDB3, LILRA4, LRRN4CL, MAOB, MRPS27, NCLN, NKD2, NNAT, OR2C3, OR6V1, ORAI3, P4HA1, PDLIM5, PNMA8B, POU2F2, PSG5, PSKH1, REC8, ROMO1, SHOX, SLC38A2, SOX30, TMED3, TMED4, TMEM187, TMEM91, TRIM72, UBQLNL, VCAN, YPEL4
Column: mmc4.xlsx-Table_S3C-Gene
Caption: library expressing cells sorted into four bins following MLN7243 or bortezomib treatment (Figure S5B; **Table S3**)  Table S3. GPS-ORFeome screen data, related to Figures 6, S5, and S6(A–D) (A) contains raw GPS data for each barcoded ORF. For each barcode, the corrected Illumina read counts observed in each of the four bins and in the untreated (Un) MLN7243 (MLN) or bortezomib (Bort) conditions are shown. (B) contains collapsed GPS data for each ORF. PSI, protein stability index. deltaPSI, PSI difference between treated samples (MLN or Bort) and untreated sample. (C) contains a list of candidate ubiquitin-independent proteasome-dependent ORF substrates. For each gene, it is indicated whether it possess a signal peptide (SP), a mitochondria transit peptide (TP), and whether it is considered a membrane protein according to UniProt (Membrane). The isoform included in the ORF collection library is indicated. (D) contains a list of genes who scored as UbInPD both as a peptide and an ORF in the GPS-C23mer and GPS-ORF screens, respectively

Genes (18): ABCC5, ALAS2, BTG2, CDCA4, CRH, DDRGK1, FLCN, HSD3B7, HSDL1, ID1, IL27, KLK6, LRRN4CL, MAOB, OR6V1, PSG5, TMED3, UBQLNL
Column: mmc4.xlsx-Table_S3D-Gene

Genes (111): ADARB1, AIP, ARHGAP24, ASF1A, ASIC2, ATPSCKMT, B3GNT3, BBS2, BORA, BTG2, C1QTNF6, C2CD4A, C2CD4B, CAP2, CARD16, CCNI, CDCA4, CDKN2D, CNOT2, CPSF3, CSF2, CSN2, CSRNP1, CYB5D1, CYFIP2, CZIB, DPYD, EDDM3A, EDDM3B, EGFR, EIF3C, ENDOU, EPOR, ESRP1, ETNPPL, ETV1, ETV5, FBXO6, FOXA2, GATA3, GDF10, GPI, HARS1, HDC, HEY1, HEY2, HIBADH, HSPB7, HSPB8, IYD, JAG1, JUND, KCNC3, KIR2DL1, KIR3DL1, LAMTOR3, LCT, LRIG1, LRRC41, MAP3K19, MAP6D1, MTMR2, MYL3, MYO1A, NACA2, NECTIN2, NFATC2IP, NLRP6, NPSR1, NRBP1, NSA2, OAS2, OAT, PATZ1, PDZRN3, PIAS4, PLD1, PLD2, PLPPR1, PRKCG, PTPN9, PVRIG, RAB4A, RCN2, RIMBP2, S1PR3, SEMA3D, SEMA3G, SFTA2, SHISA2, SHISA6, SHROOM1, SI, SIAH1, SIRT4, SLC26A11, SLC48A1, SLIT3, SNRNP27, SPATA31E1, SRI, SSBP3, TEKT5, TMEFF2, TMT1B, TRAF3IP2, WDR1, ZDHHC5, ZNF16, ZNF778, ZNG1A
Column: mmc3.xlsx-Table_S2A-Unnamed_12; mmc3.xlsx-Table_S2B-Unnamed_13; mmc3.xlsx-Table_S2C-Unnamed_13
Caption: mutation or deletions of these residues promoted increased stability of the substrates (Figure 3D; **Table S2**)  Table S2. Mutagenesis experiments data analysis of selected C23mer ubiquitin-independent substrates, related to Figures 3 and S3A(A–D) (A) contains data for single mutagenesis experiment, (B) contains data for triple mutagenesis experiment, (C) contains data for triple deletion experiment, and (D) contains data for saturation mutagenesis experiment

Paper: PMC10237035
